Paper: PMC8602327
Gene lists read by software from the paper's tables and supplementary files (Rummagene). Names were converted to human gene symbols, whatever the organism studied; row order is not kept.

Column: 41467_2021_27017_MOESM6_ESM.xlsx-TableS4_ginfo-Gene_Name
Caption: our study is that we focused mainly on a small panel of genomic variants (2**4**)  Supplementary Data 4
Genes (241): PIK3C3, ATRX, MDM2, MUTYH, CASP8, IKZF1, JAK1, HGF, ERBB4, KDM5C, PARP1, ASXL1, PBRM1, DIS3, PDGFRB, GRIN2A, JAK3, CDKN2C, RAF1, KDR, PTPN11, CDK6, VHL, ESR1, FLT4, CHEK2, TSC2, RAD51D, MED12, NF1, MSH6, NF2, BTK, RICTOR, GNAQ, RAD52, MAP3K13, SMAD4, SMARCB1, CTCF, CHEK1, FLT3, NPM1, ERBB2, SETD2, FGFR4, FGF4, GNA11, PDPK1, SH2B3, SPEN, FGFR2, BRCA2, AXL, TOP1, MAP2K1, FBXW7, AURKA, CREBBP, HRAS, AURKB, KIT, EPHA5, PIK3CG, ARID2, GATA1, INSRR, RAD51B, MCL1, WT1, ALOX12B, CTNNB1, BLM, MPL, IRF4, TNFRSF14, SPOP, RUNX1, EPHB1, MAP2K4, IDH1, TNFAIP3, MLH1, PIK3R1, CDC73, PAX5, PIK3C2G, RARA, TSHR, FGFR3, SYK, GNAS, PNRC1, PRKAR1A, AMER1, BCL2, EGFR, AKT3, CCNE1, NSD1, PIK3CA, TGFBR2, IRS2, SMAD2, MYD88, IGF1, TSC1, EZH2, CRLF2, SOX2, PRDM1, SMARCA4, NFE2L2, MEF2B, RAD50, NRAS, PAK5, PDGFRA, CBFB, GSK3B, NTRK1, RPTOR, MYCN, MSH2, CCND1, ABL1, FANCA, ATM, DDR2, NOTCH2, JAK2, KEAP1, FANCC, CDK8, SMO, IGF2, MDM4, NUP93, TENT5C, AKT2, MAP2K2, CCND2, INHBA, INHA, RAD51C, RAD51, TET2, ATR, DAXX, MAP3K1, CDK4, SUFU, ARID1A, KRAS, CD79B, CBL, BAP1, IGF1R, NTRK3, CDK12, PPP2R1A, CDKN1B, CDKN2A, CSF1R, HLA-A, CIC, SRC, BCL6, ERG, KMT2D, PMS2, RET, XPO1, DOT1L, CARD11, CDKN2B, NBN, TBX3, ALK, MET, BCOR, FOXL2, MRE11, CDH1, GATA2, MEN1, PTEN, KMT2A, BARD1, RAD54L, REL, BRCA1, PALB2, NCOR1, FIP1L1, CRKL, IKBKE, IDH2, STK11, MYCL, KDM5A, AKT1, PTCH1, CCND3, NKX2-1, SMARCD1, LMO1, ERBB3, MTOR, DNMT3A, BRIP1, FGF19, IL7R, CEBPA, AR, EP300, CD79A, SF3B1, FGFR1, BRAF, MYC, ARAF, STAG2, NFKBIA, APC, TP53, FLT1, SOCS1, PIK3R2, RNF43, RB1, KDM6A, FGF3, NOTCH3, NOTCH4, NOTCH1, GATA3, NTRK2, MITF, EPHA3, JUN
